Paper: PMC10832088
Source: Rummagene, which extracts columns of genes from supplementary tables. Genes are given as human symbols even where the study used another organism, and not in the table's order.

Column: 12864_2024_10003_MOESM1_ESM.xlsx-STable2-Unnamed_2; 12864_2024_10003_MOESM1_ESM.xlsx-STable2-Unnamed_4; 12864_2024_10003_MOESM1_ESM.xlsx-STable3-Unnamed_1
Genes (23): AANAT, BMAL1, BTRC, CHI3L1, CHRNB2, CSNK1D, CSNK1E, EZH2, FBXL17, ID2, KRAS, MAX, MTOR, OPRL1, PIWIL2, PML, PPP1CB, PPP5C, PRKAA1, RORC, RPSA, SIRT1, USP7

Column: 12864_2024_10003_MOESM1_ESM.xlsx-STable4-Unnamed_1
Genes (45): AANAT, ADCY1, ATOH7, BMAL1, CHRNB2, CRTC1, CSF2, CSNK1E, CYP2E1, DRD4, FAM50B, FBXL17, FBXL22, FBXL3, FBXW11, GNA11, ID2, IMMT, KCNMA1, KLF10, KRAS, MAX, MTA1, MTNR1B, NLGN1, NPAS2, NR2F6, OPN4, OPRL1, PDE6B, PER3, PIWIL2, PPARG, PPARGC1A, PPP1CB, PPP5C, PROX1, RORA, RORC, SIK1, SIRT1, SPSB1, SPSB4, TNF, USP7
